Paper: PMC11169501 (part 2 of 2)
Gene lists read by software from the paper's tables and supplementary files (Rummagene). Names were converted to human gene symbols, whatever the organism studied; row order is not kept.

Column: 41467_2024_48259_MOESM4_ESM.xlsx-Figs_5A-B-Transcriptome; 41467_2024_48259_MOESM4_ESM.xlsx-Figs_5A-B-QIAseq
Genes (147): ACKR2 BCL2 BCL2L1 BMP4 BST2 C5 CASP1 CBLB CCL19 CCL2 CCL5 CCR1 CCR10 CCR6 CD14 CD1C CD27 CD274 CD44 CD74 CD80 CD81 CD86 CDKN1B CEBPB CIITA CLEC4C CMKLR1 CRLF2 CRP CSF1R CX3CL1 CXCL10 CXCL11 CXCL5 CXCL9 CXCR1 CXCR2 CXCR6 DGKZ EIF2AK2 EOMES F3 FADD FAS FBRSL1 FCER2 FCGR1A FOXP1 FOXP3 GATA3 GBP1 GFI1 HDAC9 HLA-B HLA-DMA HLA-DPA1 HSPD1 IDO1 IFI27 IFIT2 IFNB1 IFNGR2 IFNLR1 IL10RA IL1A IL1B IL24 IL27 IL27RA IL2RA IL2RB IL33R IL4R IL9R INHBA IRAK1 IRAK2 IRF2BP1 IRF3 ITGA1 KIAA0586 LAG3 LEPR LGALS3 LIF LRP1 LY96 LYZ MAF MAP2K3 MAP3K1 MAP3K7 MAPK1 MICA MPL MPO MS4A1 MYC MYD88 NFATC1 NFATC2 NFATC3 NFKB1 NFKB2 NFKBIA NMI NR2C2 OSM PDCD1 POU2F2 PPARA PPIL2 PSME2 PTGER2 RAG1 RELB RFX1 RIGI RIPK2 RORA RUNX3 SELE SELL SFTPD SLIT2 SOCS3 SYK TAPBP TBX21 TGFA TLR10 TLR2 TLR3 TLR4 TLR7 TLR9 TNF TNFRSF10A TNFRSF14 TNFRSF18 TNFRSF9 TNFSF10 TNFSF13B TP53INP1 VAV1 ZBTB22

Column: 41467_2024_48259_MOESM4_ESM.xlsx-Figs_6A-B-Gene_Symbol
Genes (356): A4GALT ABI3 ACBD6 ACO1 ADD2 AIDA AKR7A2 AKT1S1 AMOT ANOS1 ANXA7 AP2A2 APOC1 APOL2 APP ARF6 ARFIP1 ARL4D ARL6IP1 ARRB1 ARRDC3 ASAH1 ASB13 ASF1A ATE1 ATF6B ATP1B1 ATP5F1B ATP5MF B4GALT2 B4GALT3 BAD BLOC1S1 BMPR2 BPIFA1 BSG BUB1B-PAK6 C11orf68 C1GALT1C1 C1orf116 C2CD2L CAMK2D CAMLG CBX5 CCDC92 CCL5 CCNA2 CD200 CD248 CD4 CDYL2 CEBPE CFHR4 CHMP1A CHP1 CHST6 CIRBP CLEC1B CLEC4D CLPS CMIP CNOT1 COMT CREB3L4 CS CSDC2 CSNK2A2 CSTF1 CTBP1 CTDSP1 CTNNBIP1 CTSB CTSD CTSE CTSG CTSO CYB5R1 CYBRD1 CYTH3 DAG1 DAPK1 DAPP1 DARS1 DDX6 DEPP1 DERL1 DLG4 DMTN DNAJB11 DNM1 DNPH1 DTD1 DYNLL2 EEF2K EFEMP1 EHD3 EIF5A ELK3 ENGASE EPHA4 ERC1 FAH FAHD1 FAM162A FAM20B FAM3A FAM89B FANCL FCGR1A FCGR3B FCRL3 FGF3 FGF5 FHOD1 FIBP FNBP1 FOXO4 FTL FTO FXR1 FYN GABARAPL1 GAL GAS6 GBP1 GDF15 GGA1 GGA3 GLRX GLUL GMEB2 GNAS GNGT2 GP5 GPR37 GRAMD1C GRAP GRB10 GSK3A GSS HBB HBD HDAC6 HECTD3 HES6 HGF HK1 HMGCL HNRNPA0 HOPX HRK HS2ST1 HSD17B4 HSF1 HSPB1 IDH3G IER3 IGFBP3 IGFBP4 IL18 IL1B IL33R IL9 IMPACT INPP5B IRF1 IRF3 IVD JAK2 KEL KIR2DL3 KMT2D KMT5C KPNA6 KRT1 KRT5 L3HYPDH LAG3 LANCL1 LANCL2 LAYN LIMD1 LONP1 LPL LRP5 LRP6 LRRN1 MACO1 MAGED1 MAP2K2 MAPK1 MAPKAPK3 MAPRE2 MAZ MBNL1 METAP1 MFGE8 MGAT5 MGMT MICALL1 MIEF1 MITD1 MMP12 MMP19 MNDA MPIG6B MPL MPO MPST MRPL10 MSI2 MTHFS MTMR1 MTSS2 MVP N4BP2L2 NAA80 NAPG NARF NBR1 NCKIPSD NDRG4 NDST1 NDUFB11 NDUFB6 NFE2L1 NME4 NMRAL1 NOTCH3 NPL NPLOC4 NQO1 NR1D1 NUDCD3 OAT OPHN1 OTUD5 OTX2 OXSM PABPC4 PAK4 PAK6 PALM PCDHGC3 PCOLCE2 PCSK7 PDLIM1 PGRMC1 PIH1D1 PIP4K2A PIP4K2B PLCD1 PLEK PLEKHA3 PLEKHM2 PLXNA4 PNKP PNPLA2 POFUT1 PPID PPM1G PPP1R14A PPP1R9B PPP2R5D PRKCB PRPSAP2 PRSS57 PSMB7 PSMB9 PTP4A2 PYGB RAB11B RAB11FIP3 RAB13 RAB18 RAB1B RAB33A RAB3IL1 RAB5B RAB6A RAC1 RAP1GDS1 RHOC RHOT1 RMDN3 RNASEH1 RNPEP RPL12 RPL5 RPS14 RPS3A RPS5 RPS6KB2 RPS7 RS1 RTKN RTN4R RTP4 SCN3B SDC3 SDCBP SEMA4C SEMA6B SETBP1 SIGLEC6 SIRT3 SLC14A1 SNX12 SNX4 SNX8 SORD SPINK4 SPOCK2 SPSB1 SPTAN1 STAC STARD10 STK10 STK24 SUFU TANK TFPI THAP4 TIRAP TLR5 TMOD2 TMOD3 TNFSF10 TNKS TOMM20 TPST2 TREML1 TRIP10 TSNARE1 TXNL1 TXNL4B UBASH3B UBE2G1 UBE2H UGP2 UNC45A UPB1 UPP1 UROD USP11 USP22 VANGL1 VCPIP1 VSIG10L VTI1B WFDC1 YY1 ZNF175 ZNF230 ZNF264 ZNF580

Column: 41467_2024_48259_MOESM4_ESM.xlsx-Fig_S4-gene_id
Genes (1439): A4GALT ABCD1 ABCG2 ABHD14B ABHD15 ABHD3 ABHD4 ABHD6 ABL1 ABTB3 ACAA2 ACADS ACADVL ACE ACHE ACOD1 ACP2 ACP5 ACSL6 ACSM3 ADAMTS2 ADAMTS3 ADARB1 ADAT1 ADCY9 ADD1 ADD2 ADGRG5 ADISSP ADNP ADNP2 AEBP1 AEN AFF3 AGAP3 AGBL5 AGO1 AGPAT3 AGPAT4 AHDC1 AHSP AIDA AK7 AKAP8L AKNA AKR7A2 AKT1 AKT1S1 AKT2 ALAD ALDH5A1 ALDH6A1 ALDOC ALKBH5 ALOX15B ALS2 AMBRA1 AMFR AMMECR1L AMPD2 AMPD3 ANK1 ANKH ANKLE1 ANKRD22 ANKRD27 ANKRD9 ANOS1 ANXA3 ANXA7 AP1B1 AP2B1 AP2M1 AP2S1 AP3S2 APOBEC3C APOC1 APOE APOL1 APOL2 APOL4 APOL6 APOO AQP1 ARAF ARG2 ARHGAP17 ARHGAP23 ARHGAP35 ARHGEF12 ARHGEF37 ARHGEF5 ARID1B ARIH2 ARL10 ARL4A ARL4D ARL6IP1 ARNT ARRDC2 ART4 ASAP3 ASB13 ASPRV1 ASXL1 ATF5 ATG13 ATG14 ATG2B ATG4D ATG9A ATN1 ATOSB ATP1B1 ATP23 ATP2A3 ATP2B1 ATP5F1B ATP6V1D ATXN1L ATXN2L ATXN7L1 AUH AXIN1 AZU1 B3GNT7 B4GALT1 B4GALT3 BABAM1 BACE2 BAG6 BAHD1 BAMBI BAP1 BATF2 BAZ1A BBC3 BBS12 BBS7 BCAM BCAS3 BCAT1 BCL2A1 BCL2L11 BCL2L13 BCL2L15 BCL7A BCL9L BCOR BHLHE40 BLCAP BLK BLTP2 BLTP3A BMF BNIP3L BORCS6 BPGM BRAT1 BRD3 BRD4 BRPF3 BSDC1 BSG BSPRY BST2 BTBD9 BTD BTF3 C16orf86 C1QA C1QB C1QC C1orf116 C21orf58 C21orf91 C2CD2L C6orf62 C9orf152 C9orf153 CA1 CA2 CA3 CABIN1 CABP4 CALCOCO1 CALHM1 CALHM2 CAMK1D CAMSAP1 CAPNS1 CAPRIN2 CARD16 CARHSP1 CARNS1 CASP1 CASP2 CASP4 CASTOR2 CAT CBFA2T2 CBFA2T3 CBLB CBX7 CCDC106 CCDC157 CCDC194 CCDC57 CCDC6 CCDC69 CCDC9B CCNDBP1 CCNE2 CCNG1 CCNI CCNY CCS CD22 CD24 CD274 CD79A CD79B CD80 CD84 CD99 CD99L2 CDC42EP4 CDIPT CDK16 CDKN1B CDKN2C CDR2 CDYL2 CEACAM1 CEACAM6 CEACAM8 CEBPE CELSR2 CENPB CEP135 CEP57L1 CETN2 CFAP161 CFAP97D1 CGAS CHORDC1 CHP1 CHPT1 CHRAC1 CHRNB2 CHST7 CIB1 CIC CIRBP CISD2 CITED2 CIZ1 CLCF1 CLCN2 CLCN3 CLDN5 CLDN7 CLEC5A CLEC6A CLIC2 CLIP2 CLIP3 CLN8 CLPB CLPS CLPX CMAS CMKLR1 CNKSR1 CNN3 CNNM3 CNNM4 CNOT12 CNPPD1 CNR2 COL6A2 COL6A3 COPS2 COPS3 COQ10B COQ8A CPOX CPT1A CPTP CREB3L1 CREB3L3 CREBL2 CREG1 CRKL CRPPA CRTC2 CRYL1 CSDE1 CSF1R CSNK1G2 CSNK2A1 CSNK2A2 CSNK2B CSTA CTBP1 CTCF CTDNEP1 CTIF CTNNAL1 CTSB CTSF CTSG CUEDC1 CUL4A CXCL10 CXCL9 CXCR6 CXXC5 CYB5A CYB5R1 CYB5R3 CYBRD1 CYP4F12 DAAM2 DAB2IP DAG1 DAP DAPK1 DAPP1 DBN1 DCAF11 DCAF5 DCAF8 DCLRE1B DCP1B DCTN4 DDB1 DDHD2 DDIT4 DDX6 DEFA4 DEPP1 DESI1 DHRS12 DHRS9 DHX32 DHX40 DIAPH1 DIPK1B DMC1 DMWD DNAH17 DNAJB11 DNAJC18 DNAJC4 DNASE2 DNMBP DOHH DPCD DRC8 DSP DSTYK DTHD1 DTX1 DTX4 DUSP15 DUSP16 DUSP2 DUSP7 DUSP8 DVL2 DVL3 DYNLL1 DYNLL2 DYNLT1 DYRK1B DYRK3 E2F1 E2F2 EBF1 ECSIT EEF2 EEF2K EFNA3 EHD3 EIF1 EIF2AK1 EIF2AK4 EIF2D EIF3J EIF4G1 EIF5 EIF5A ELANE ELF3 ELOVL6 EMC3 EMID1 ENAM ENDOD1 ENKUR ENPP2 ENTPD5 ENTREP3 EOMES EP400 EPB42 EPCAM EPHB2 EPHB4 EPHB6 EPHX1 EPM2A EPN1 EPOR EPS8 ERAL1 ERF ERFE ERG ERMAP ERVFRD-1 ESYT1 ETV7 EXOC6B EZR F2R FAH FAM117A FAM131A FAM167A FAM20B FAM234A FAM234B FAM241A FAM3A FAM43A FAM53B FAM78A FAM89B FANCB FANCL FANK1 FAS FBLN2 FBXL18 FBXL20 FBXL4 FBXO10 FBXO30 FBXO34 FBXO42 FBXO6 FBXO9 FBXW4 FBXW5 FCGR1A FCGR3B FCHO1 FCMR FCRL3 FDFT1 FECH FEM1B FHDC1 FHL3 FIS1 FKBP1B FLNA FMNL2 FN3K FNBP1 FNDC10 FOXJ2 FOXK2 FOXN3 FOXO1 FOXO3 FOXO3B FOXO4 FOXP4 FRMPD3 FTH1 FUCA1 FURIN FUZ FYCO1 FZR1 GABARAPL1 GABARAPL2 GAL GALNT10 GALNT6 GAPVD1 GARRE1 GARS1 GATAD2A GATAD2B GBP1 GBP2 GBP3 GBP4 GBP5 GBP6 GCLC GCNT2 GDE1 GDF15 GDPD5 GET3 GFOD1 GFOD2 GFUS GGA2 GHDC GHITM GID4 GID8 GIPC1 GIPC3 GIT1 GLG1 GLUL GMPR GNA11 GNAS GNL1 GPAA1 GPATCH8 GPI GPNMB GPR137 GPR55 GPR65 GPRIN1 GPX1 GPX4 GRAMD1B GRB10 GSDMC GSK3A GSPT1 GTF2I GYPB GYPE H1-0 H1-10 H1-2 H2AC25 H2AJ H3-3B HACD1 HACD4 HADHA HBB HBD HBM HBQ1 HBS1L HCAR2 HCAR3 HCFC1 HDAC3 HDAC5 HDGF HECTD1 HECTD3 HECTD4 HELB HEPACAM2 HERC1 HES6 HEXIM1 HGD HGSNAT HIGD1A HILPDA HIP1R HIPK1 HK1 HLA-DOA HLA-DQA2 HLX HMBS HMG20B HMGA1 HNRNPH2 HNRNPUL1 HNRNPUL2 HOXB2 HPS1 HPS6 HPSE HSF1 HSP90AA1 HSPA1A HSPE1 HUWE1 IBA57 IDO1 IDO2 IFI16 IFI27 IFIT1B IFNLR1 IFRD2 IFT122 IGF2 IGF2BP2 IKZF3 IL10RA IL1B IL24 IL40 ILRUN INF2 INHBA INPP5K INTS3 IP6K1 IRF1 IRF2BP1 IRF2BP2 IRF3 ISCA1 ISCU ITGA10 ITGA9 ITGAD ITGB3 ITPKB ITPR1 JADE1 JADE2 JCHAIN JMY JUND JUP KANK2 KANSL3 KAT6B KATNB1 KCNAB2 KCNH2 KCNJ2 KCNMA1 KCNQ1 KCTD20 KDM2B KDM3A KDM3B KDM5B KEL KHNYN KIAA0930 KIAA1191 KIF26A KIZ KLF1 KLF11 KLF13 KLF16 KLF3 KLHDC2 KLHDC3 KLHDC7B KLHDC8A KLHL18 KLHL21 KLHL24 KLK1 KMT5C KPNA1 KPNA6 KRT5 LAG3 LAMB2 LAPTM4B LARGE1 LARP1 LARP1B LAYN LCP2 LDLRAD4 LFNG LGR4 LHPP LHX2 LIMD1 LIPM LMNB1 LMOD1 LNX2 LOC124902694 LOC124904411 LPCAT2 LPIN2 LRFN3 LRP5 LRRC2 LRRC47 LRRC56 LRRC8A LSM12 LTBP4 LYL1 MACIR MACO1 MADD MAF1 MAFK MAN1A1 MAN1B1 MAN2A2 MAOA MAP1LC3B MAP2K2 MAP2K3 MAP2K7 MAP3K14 MAP3K20 MAP3K7CL MAP4 MAP4K1 MAP7D1 MARCHF2 MARF1 MARK4 MAVS MAZ MBD3 MBOAT2 MCM3AP ME1 MECP2 MED25 MEPCE MEX3D MFHAS1 MFN2 MFSD2A MFSD2B MFSD6 MGAT3 MGLL MGME1 MICAL3 MICALL2 MIDEAS MIF4GD MIMS2 MINK1 MITD1 MKNK2 MLC1 MLKL MLXIP MMP24OS MN1 MND1 MNDA MOK MOSPD1 MPC2 MPIG6B MPO MPP1 MPRIP MPST MPZL2 MRPL37 MRPS16 MS4A12 MS4A3 MSI2 MTCL2 MTHFD1 MTHFR MTMR1 MTMR12 MTMR8 MTSS1 MTSS2 MTURN MVB12B MXD3 MXD4 MXI1 MYL6B MYLIP MYO18A MYO1C MYO7A MYRF NAA80 NAGLU NAPA NARF NATD1 NAV1 NBAS NCAPG NCEH1 NCKIPSD NCOA4 NCOA6 NCOR2 NDUFAF3 NDUFB3 NECAB3 NECTIN1 NEDD4L NEIL3 NELFB NFATC1 NFATC2 NFATC3 NFE2L2 NFIC NHLRC4 NHSL3 NKX3-1 NLN NME4 NMI NOP9 NOTCH3 NPIPB2 NPLOC4 NR1H2 NR1H3 NRARP NRBP1 NRIP1 NRIP3 NRROS NRSN2 NSD2 NSD3 NTAN1 NUDT4 NUP62CL NUP88 OAT OAZ2 OLFML2B OR6K3 ORAI2 ORC1 ORMDL3 OSBP2 OSBPL5 OTUD5 OTUD7B OXSR1 P2RX1 P2RY14 P2RY8 PA2G4 PABPC1 PABPC3 PACS1 PACS2 PAOX PAQR7 PARP14 PARVB PATZ1 PAX5 PBX1 PC PCBP2 PCBP3 PCCB PCDH1 PCDHGC3 PCIF1 PCK2 PCMTD2 PCOLCE2 PCSK1N PCSK6 PCYT1B PDCD1 PDE2A PDK4 PDSS1 PECAM1 PER1 PEX19 PEX5 PFKL PFKM PGAP3 PGF PGPEP1 PHETA1 PHF13 PHF23 PI4K2A PI4KB PIGQ PIGS PIH1D1 PINK1 PIP4K2B PIP5K1B PIP5K1C PITPNM1 PITPNM2 PKD1L3 PKIG PKLR PLBD2 PLCL2 PLD4 PLEK PLEK2 PLEKHA2 PLEKHG2 PLEKHM2 PLEKHM3 PLIN2 PLPP3 PLSCR1 PLTP PLXNA4 PLXNB3 PNKD PNN PNP PNPLA2 PNPLA7 PNRC1 POFUT4 POGK POLB POLDIP2 POLH POLR1D POLR2A POLR2E POLR3C POM121 POM121C POMZP3 POP7 PPARA PPM1A PPME1 PPOX PPP1R13B PPP1R14A PPP1R16B PPP1R9B PPP6R1 PPP6R2 PRAG1 PRDM1 PRDM11 PRDM16 PRDM2 PRDX2 PRKCE PRKCH PROS1 PROSER3 PRR12 PRRC2A PRRG4 PRRT3 PRTN3 PSKH1 PSMB7 PSMB9 PSMD2 PSME4 PSTPIP2 PTGER2 PTMS PTP4A2 PTPN23 PTPRF PTPRH PTPRO PTTG1 PWWP2B PXDNL PXT1 PYGO2 QARS1 QRICH1 RAB11B RAB11FIP5 RAB13 RAB24 RAB37 RAB5B RAB6B RABGAP1 RAD23A RANBP17 RAP1GAP RAP2A RAP2B RAPGEF1 RAPGEF2 RASSF1 RBM15B RBM38 RBX1 RCC1L RCCD1 REEP4 RETREG2 RETREG3 REXO1 REXO2 RFESD RFNG RFXANK RGS16 RHAG RHCE RHD RHOB RHOBTB2 RHOC RIMS3 RIOK3 RIPK2 RIPOR1 RIPOR3 RMC1 RMDN3 RMND5A RNASE3 RNF10 RNF103 RNF126 RNF139 RNF14 RNF152 RNF182 RNF187 RNF217 RNF220 RNF26 RNF40 RNF5 RNPEPL1 RNPS1 ROPN1L RPA1 RPL3L RPRD2 RRAGA RREB1 RTL6 RTN4R RTP5 RUNDC3A RUNX3 SACK1A SACK1F SAMD14 SAMD15 SARS1 SASH1 SBK1 SCRN1 SCT SCYL1 SDC3 SDE2 SDK2 SEC14L5 SEC62 SELENON SELENOP SEMA7A SEPTIN9 SERPINA2 SERPING1 SERPINI1 SERTAD2 SETD1A SETD1B SF3B3 SH2B3 SH3GL1 SH3GLB2 SH3TC1 SHISA4 SHISA7 SHISA8 SHOX2 SIAH2 SIDT2 SIGLEC6 SIK2 SIK3 SIPA1L3 SIRT3 SKI SLA2 SLC10A3 SLC14A1 SLC15A4 SLC16A1 SLC18B1 SLC1A5 SLC22A23 SLC25A25 SLC25A29 SLC25A42 SLC25A45 SLC29A1 SLC2A1 SLC2A4 SLC2A4RG SLC35B2 SLC35D4 SLC35E1 SLC35E3 SLC36A1 SLC41A1 SLC43A1 SLC44A2 SLC48A1 SLC4A1 SLC50A1 SLC66A2 SLC6A19 SLC6A9 SLC7A1 SLC7A5 SLC7A8 SLC9A7 SLFN14 SLPI SMAD3 SMARCC2 SMARCD1 SMIM5 SMTN SMTNL1 SNAP47 SND1 SNRNP27 SNX22 SNX29 SNX8 SNX9 SOCS1 SORBS1 SORBS3 SORD SOX4 SOX5 SPACA9 SPIB SPIC SPINK4 SPIRE1 SPN SPRED1 SPRY2 SPTA1 SRGAP2 SRRD SRSF8 SSNA1 ST3GAL1 ST6GAL1 ST7 STEAP4 STIM1 STK10 STK11 STK17A STK3 STMP1 STRIP2 STRN4 STX11 STX18 STX2 STX5 SUDS3 SUFU SUMF2 SUMO3 SUZ12 SV2A SWT1 SYK SYN1 SYNE3 SYNPO SYT11 TAB3 TAF5L TAF6 TAGAP TAL1 TAMALIN TAP1 TAX1BP1 TBC1D10B TBC1D17 TBC1D22A TBC1D22B TBC1D25 TBCD TBCEL TBL1XR1 TBX21 TBXA2R TCF3 TCN2 TCP11L2 TENT5C TERF2IP TESK1 TEX14 TEX2 TEX48 TEX9 TFDP1 TFDP2 TFF3 TFR2 TFRC TGFA TGFB1I1 TGFBRAP1 TGIF1 TGM2 THAP11 THRA TIFA TIGD5 TIMM23 TIPE1 TKTL1 TLDC2 TM7SF2 TMBIM1 TMCC2 TMEM11 TMEM115 TMEM14B TMEM183A TMEM233 TMEM245 TMEM248 TMEM250 TMEM272 TMEM59L TMEM86B TMEM94 TMEM9B TMT1A TMUB1 TNFRSF10D TNFRSF13C TNFRSF17 TNFSF15 TNK2 TNPO2 TNXB TOB2 TOM1L2 TOP1MT TOX TOX2 TPGS2 TPI1 TPM1 TPP1 TPRG1L TPRN TPT1 TRA2A TRAF7 TRAFD1 TRAK1 TRAK2 TRAPPC9 TRERF1 TRIB3 TRIM58 TRIM8 TRIO TRIP12 TSC1 TSC22D2 TSC22D3 TSHZ1 TSPAN17 TSPAN3 TSPAN4 TSPO2 TTC21A TTC32 TTC7A TTL TTYH3 TUBB4B TUBB6 TUFT1 TULP3 TXNL4B TXNRD1 TZMP1 UBAC1 UBALD1 UBAP1 UBAP2 UBE2E3 UBE2H UBE2M UBE2R2 UBE4B UBP1 UBR4 UBXN10 UCP2 ULK1 UQCR11 UROD UROS USF3 USP21 USP24 USP7 VAC14 VAMP2 VAT1 VAT1L VAV2 VCAM1 VCF1 VEGFB VMA22 VMO1 VPS11 VPS26B VPS4A VPS51 VPS9D1 VSIG2 VTI1B VWF WASF2 WBP1L WDR13 WDR26 WDR45 WDR48 WDR59 WDR81 WDR91 WDTC1 WEE1 WFDC1 WIPI2 WNK1 WWC3 XK XPO1 XPO7 XPR1 YBEY YEATS2 YIPF2 YIPF3 YOD1 YPEL2 YPEL4 YWHAH YY1 ZBED1 ZBED4 ZBP1 ZBTB16 ZBTB22 ZBTB4 ZBTB44 ZBTB5 ZBTB7A ZC3H12D ZFAND2B ZFAND3 ZFAND5 ZFP36L2 ZFP91 ZFPM1 ZFTA ZFYVE1 ZHX2 ZKSCAN2 ZKSCAN8 ZMIZ1 ZMYM3 ZNF185 ZNF200 ZNF213 ZNF217 ZNF267 ZNF276 ZNF3 ZNF346 ZNF358 ZNF362 ZNF385A ZNF395 ZNF414 ZNF580 ZNF581 ZNF592 ZNF598 ZNF608 ZNF609 ZNF628 ZNF653 ZNF70 ZNF703 ZNF746 ZNF747 ZNF768 ZNF777 ZNF8 ZNF831 ZNF853 ZRANB1 ZSCAN29 ZSCAN5A

Column: 41467_2024_48259_MOESM4_ESM.xlsx-Fig_S5-gene_name
Genes (357): ABT1 ACTB ADRB2 AMFR ANKRD33 ANKRD9 ANO9 APMAP APRT ARG1 ARHGAP4 ARPP19 ATG4A ATOX1 ATP6V0E2 ATP6V1D ATP8B2 ATXN7L2 AZU1 BCL11B BCL6 BTN3A1 C1QA C1QB C1QC C2CD4B C6orf136 CA1 CA2 CA4 CAPS CARD11 CC2D1B CCM2 CCR3 CD177 CD247 CD27 CD36 CD40LG CD6 CDC25B CDC42 CDK5RAP3 CEACAM6 CEACAM8 CERK CHMP7 CHPT1 CHRAC1 CHST12 CKAP4 CLC CLEC1B CLEC5A CMTM8 CNIH4 CORO1B CORO1C CREG1 CRISPLD2 CSNK1G2 CTNNA1 CTSD CTSG CTSL CYB561D1 CYB5A CYLD CYP1B1 CYTH1 DDIT4 DEFA1 DEFA1B DEFA3 DEFA4 DENND4B DGLUCY DHRS3 DIP2A DNAJA3 DNAJC30 DUSP14 DUSP22 DYNLL1 EBI3 EDC3 EEIG1 EFNA1 EIF3F ELANE EPHB6 EPHX2 ERBB2 ETS2 EXOSC1 EXOSC10 FAM13B FAM171A1 FBXO38 FCER1A FCGBP FKBP5 FLT3LG FLVCR2 FN3KRP FOLR3 FOXC1 FTH1 G6PD GABARAPL2 GADD45A GAPT GHITM GLA GLUL GNS GOLGA8A GPER1 GPX3 GRAP GSE1 GYG1 GYPE H1-0 H1-2 H2AC18 H2AC19 H2AC20 H2AJ H2BC5 HABP4 HACD1 HCN4 HES6 HGD HK1 HK3 HMCES HMOX1 HPCAL4 HSH2D HSP90AA1 HSPB1 HVCN1 ICAM2 ID3 IFIT2 IL11RA IL16 IL18R1 IL18RAP IL1R2 IMP3 IRAK3 IRS2 ITGA2B ITGB7 ITPR3 KCNG1 KCTD20 KIF1B KLHL22 KLHL3 KLRB1 LAMTOR4 LAPTM4B LCK LDHA LEF1 LENG8 LHFPL2 LILRA3 LILRB2 LIME1 LMTK3 LRRN3 LTB LTO1 LY9 LYSMD2 MACIR MAN1C1 MAP1LC3B MAP3K20 MAP3K7CL MARCKSL1 MATK MCEMP1 METTL16 METTL9 MFNG MINPP1 MIS18A MLLT6 MMP9 MMRN1 MMS19 MPO MRI1 MRPS6 MS4A3 MS4A4A MTRFR MYH3 MYL6 NCR3 NFATC2IP NKTR NMT2 NOSIP NQO2 NR2C2AP NRDC NREP OSGIN2 OXA1L P2RY10 P4HA1 PA2G4 PABPC1 PACS2 PADI4 PAFAH2 PCED1B PDE7A PDE9A PDZD4 PID1 PIR PKIA PLA2G4B PLCG1 PLCL2 PLOD1 POFUT2 POLE3 POMP PPARG PROS1 PSMB6 PSMD2 PSME4 PYCR1 QSOX1 RAB10 RABL2B RAP1GAP RASAL3 RASSF5 RASSF7 RBM14 RBM33 RBM5 RDH13 REPIN1 REX1BD REXO2 RHOT1 RIOK3 RNF144B RPA2 RPS4X RPS6KA5 S100A12 S100A8 S100A9 S1PR1 SACK1A SAMD3 SAP30 SAT1 SBF1 SCML4 SCPEP1 SEMA4F SEPTIN1 SEPTIN6 SFI1 SGSM2 SHISAL2A SIAH2 SKAP1 SLC22A4 SLC2A1 SLC2A11 SLC6A9 SLC7A5 SLC7A6 SMPDL3A SNRNP70 SOD1 SORBS3 SOX8 SPTA1 SRPK1 SRSF5 STMN3 STOM TARBP1 TBC1D10C TBC1D8 TBX21 TCF7 TCN1 TESPA1 TFRC TGM2 TIMP1 TMC6 TMCC2 TMEM204 TMEM259 TMEM268 TMEM8B TNFRSF14 TNFRSF25 TOR2A TPM1 TPM2 TRABD2A TRADD TSEN54 TSPAN32 TSPOAP1 TSPYL2 TUBGCP5 TXN UBA7 UBQLN1 UCP2 UCP3 UQCC3 VAMP1 VCAN VNN1 WDR82 WNK1 WRAP73 WSB1 ZBP1 ZCCHC14 ZCCHC3 ZDHHC8 ZFP14 ZFP36L2 ZFP42 ZNF134 ZNF3 ZNF426 ZNF512 ZNF540 ZNF614 ZNF683 ZNF69 ZNHIT1 ZSCAN18
